Paper: PMC11521908
Gene lists read by software from the paper's tables and supplementary files (Rummagene). Names were converted to human gene symbols, whatever the organism studied; row order is not kept.

Column: fcell-12-1485725.nxml-TABLE_1-Other_name
Genes (8): ARHGEF12, ARHGEF2, ARHGEF11, ARHGEF1, ALS2, ARHGEF18, ARHGEF10, PLEKHG1
